Paper: PMC4436660
Source: Rummagene, which extracts columns of genes from supplementary tables. Genes are given as human symbols even where the study used another organism, and not in the table's order.

Column: supp_048132.114_SuppMaterial.docx-2-Predicted_target_gene1
Caption: Supplemental Material
Genes (7): ACVRL1 ARHGEF6 DAB2 PDGFRA SMAD7 TGFB3 TGFBR2

Column: supp_048132.114_SuppMaterial.docx-3-Predicted_target_gene1
Caption: Supplemental Material
Genes (8): FYN IRAG1 ITPR1 PDE5A PRKG1 RHOA RYR2 STARD13

Column: supp_048132.114_SuppMaterial.docx-4-Predicted_target_gene1
Caption: Supplemental Material
Genes (5): CAV1 KDR NRP1 PLCG2 VEGFC

Column: supp_048132.114_SuppMaterial.docx-4-Predicted_target_gene2
Caption: Supplemental Material
Genes (5): ANXA5 CSF2RB FYN KDR TIMP3

Column: supp_048132.114_SuppMaterial.docx-5-Predicted_target_gene1
Caption: Supplemental Material
Genes (6): CAV1 GNAI2 PTPRU RGS16 RGS18 RGS5

Column: supp_048132.114_SuppMaterial.docx-5-Predicted_target_gene2
Caption: Supplemental Material
Genes (5): ADRA2A C5AR1 EDNRA GNAI2 NCF2

Column: supp_048132.114_SuppMaterial.docx-6-Predicted_target_gene2
Caption: Supplemental Material
Genes (14): ERRFI1 FYN IRF8 NHERF2 PDCD6IP PDGFRB PTPN22 PTPRB PTPRE PTPRG PTPRO SH3KBP1 STAT5A STAT5B

Column: supp_048132.114_SuppMaterial.docx-7-Predicted_target_gene1
Caption: Supplemental Material
Genes (5): IRAK3 LRRFIP1 MYD88 TLR4 TLR7

Column: supp_048132.114_SuppMaterial.docx-8-Predicted_target_gene1
Caption: Supplemental Material
Genes (12): AKAP13 ARHGEF2 CAV1 HLA-B MPRIP MSN PRKCA RASGRF1 RHOA TEC TGM2 VCL

Column: supp_048132.114_SuppMaterial.docx-8-Predicted_target_gene2
Caption: Supplemental Material
Genes (7): DIAPH1 DPYSL2 ITPR1 MYO9B RHOA RHOH RIPOR2

Column: supp_048132.114_SuppMaterial.docx-9-Predicted_target_gene2
Caption: Supplemental Material
Genes (5): ITGA5 KDR NRP1 PLXNA2 SEMA3B

Column: supp_048132.114_SuppMaterial.docx-10-Predicted_target_gene1
Caption: Supplemental Material
Genes (5): KCTD12 MRAS RAP1A RASSF2 RASSF5

Column: supp_048132.114_SuppMaterial.docx-11-Predicted_target_gene1
Caption: Supplemental Material
Genes (13): BRCA1 CCNA2 CCNB1 CCNE1 CHEK1 CSNK2A1 E2F4 ELK1 H2AX HDAC2 NFYA SMC1A UBE2L3

Column: supp_048132.114_SuppMaterial.docx-11-Predicted_target_gene2
Caption: Supplemental Material
Genes (6): BRCA1 BRCC3 CDK7 IFI16 PPP1CB RAD23B

Column: supp_048132.114_SuppMaterial.docx-12-Predicted_target_gene2
Caption: Supplemental Material
Genes (8): CAV1 GNAI2 KDR MCL1 RHOA S1PR1 SCARB2 TNFRSF1B

Column: supp_048132.114_SuppMaterial.docx-13-Predicted_target_gene1
Caption: Supplemental Material
Genes (9): CCR1 CCR5 IL6R JAK1 PLAUR PTK2B PTPRC STAT5A TEC

Column: supp_048132.114_SuppMaterial.docx-13-Predicted_target_gene2
Caption: Supplemental Material
Genes (6): ARRB1 CSF2RB IL10RA JAK1 PLCG2 STAT5B

Column: supp_048132.114_SuppMaterial.docx-14-Predicted_target_gene1
Caption: Supplemental Material
Genes (5): CSNK2A1 EIF2B1 EIF2B5 EIF2S2 H2AX

Column: supp_048132.114_SuppMaterial.docx-14-Predicted_target_gene2
Caption: Supplemental Material
Genes (7): CAND1 EIF2S2 EIF2S3 HDGF NCK1 PCLAF PRKDC

Column: supp_048132.114_SuppMaterial.docx-15-Predicted_target_gene1
Caption: Supplemental Material
Genes (5): BRCA2 CCNE1 CCT4 CDK4 COIL

Column: supp_048132.114_SuppMaterial.docx-15-Predicted_target_gene2
Caption: Supplemental Material
Genes (6): BRCA1 CCNE1 CDC25A CDT1 FOXM1 MCM3

Column: supp_048132.114_SuppMaterial.docx-16-Predicted_target_gene1
Caption: Supplemental Material
Genes (81): AIFM1 BUB3 CAPRIN1 CBX1 CBX3 CCNA2 CCNB1 CCT4 CCT5 CDK4 CHAF1A DAP3 EIF2S2 EIF2S3 EIF4A3 ERH EXOSC2 FEN1 FXR1 G3BP1 GRSF1 HNRNPA3 HNRNPC HNRNPR HPRT1 HSP90AA1 HSPA1A HSPA4L HSPA9 IGF2BP3 ILF2 ILF3 KHDRBS1 KPNB1 KRR1 LMNB2 MCM3 NCBP1 NCBP2 NKRF PAICS PARP1 PCLAF PFN2 PGK1 POLA1 POLR1G PRPF40A PSMA1 PSMA2 PSMA5 PSMA6 PSMD7 PTBP1 PWP1 RBM34 RPN2 RRP1B RSL1D1 SF3B2 SFPQ SMARCA4 SNRNP200 SNRPE SNU13 SRPK2 STAU1 SYNCRIP TARDBP THOC5 TIAL1 TPI1 TRA2B TUFM U2AF2 UBE2L3 YWHAG YWHAQ YWHAZ ZC3H11A ZNF207

Column: supp_048132.114_SuppMaterial.docx-16-Predicted_target_gene2
Caption: Supplemental Material
Genes (77): ACIN1 AHCTF1 ASB7 ATXN2L C1orf74 CACYBP CARM1 CDC5L CHRAC1 CPSF7 DAZAP1 DDX18 DDX52 DNAJB11 ELAVL1 EXOSC6 FIP1L1 FUBP3 GRWD1 GTPBP4 KHSRP KRI1 MAGOHB MAPK6 MAPKAPK5 MORF4L2 MPHOSPH6 MRPL11 MRPL15 MYBBP1A NAP1L4 NAT10 NHP2 NIP7 NOC3L NONO NOP58 NUP50 PABPN1 PCBP1 PCBP2 PCLAF PDIA6 PHF6 PNN POLD3 POLDIP2 POP1 POT1 PPHLN1 PPIE PPP2R2C PRPF19 RACGAP1 RBM14 RBM15 RBM8A RCC2 RIF1 RRP15 SERBP1 SF3B3 SF3B4 SMARCC1 SMARCE1 SRPK1 STRAP STRBP SUPT16H TAF15 TFG THOC2 UPF3B XPNPEP3 ZC3HAV1L ZCCHC8 ZFR

Column: supp_048132.114_SuppMaterial.docx-17-Predicted_target_gene2
Caption: Supplemental Material
Genes (8): DAB2 HABP4 IFNAR2 NRGN OCLN PRKCB RRAD STXBP1

Column: supp_048132.114_SuppMaterial.docx-18-Predicted_target_gene1
Caption: Supplemental Material
Genes (5): CD93 MSN PRKCQ SELL SELPLG

Column: supp_048132.114_SuppMaterial.docx-18-Predicted_target_gene2
Caption: Supplemental Material
Genes (6): BCL6B HLA-B HLA-C KAT2B MSN RHOA

Column: supp_048132.114_SuppMaterial.docx-19-Predicted_target_gene1
Caption: Supplemental Material
Genes (8): CBX1 CBX3 DNMT3B HELLS KIF4A NCAPG SMC4 UBE2I

Column: supp_048132.114_SuppMaterial.docx-19-Predicted_target_gene2
Caption: Supplemental Material
Genes (5): DNMT3B EED HDAC2 SUMO1 SUV39H1

Column: supp_048132.114_SuppMaterial.docx-20-Predicted_target_gene1
Caption: Supplemental Material
Genes (8): AKAP13 ESR1 GADD45B NCOA7 PNRC2 PPARGC1A RPS6KA1 STAT5A

Column: supp_048132.114_SuppMaterial.docx-21-Predicted_target_gene1
Caption: Supplemental Material
Genes (6): HIPK2 JDP2 KAT2B MEF2D MSN TMF1

Column: supp_048132.114_SuppMaterial.docx-21-Predicted_target_gene2
Caption: Supplemental Material
Genes (9): CIITA ETV1 IRF1 KAT2B KLF13 MECOM NCOA4 RARA TAL1

Column: supp_048132.114_SuppMaterial.docx-22-Predicted_target_gene1
Caption: Supplemental Material
Genes (9): DAB2 KIT PDCD6IP PDGFRB PHLDB1 SH3D19 SH3KBP1 SYDE1 SYNJ1

Column: supp_048132.114_SuppMaterial.docx-22-Predicted_target_gene2
Caption: Supplemental Material
Genes (6): ARAP3 KCTD10 KLF13 RASAL2 SH3GLB1 SH3KBP1

Column: supp_048132.114_SuppMaterial.docx-23-Predicted_target_gene1
Caption: Supplemental Material
Genes (8): CBX1 CBX3 CENPA CHAF1A DSN1 E2F6 HDGF SUMO2

Column: supp_048132.114_SuppMaterial.docx-23-Predicted_target_gene2
Caption: Supplemental Material
Genes (7): CBX3 DNMT3B EHMT2 ELAVL1 KMT5C LBR PCLAF

Column: supp_048132.114_SuppMaterial.docx-24-Predicted_target_gene2
Caption: Supplemental Material
Genes (7): DOCK9 FHL1 HIVEP3 LAMA4 MACF1 PDLIM3 RBPJ

Column: supp_048132.114_SuppMaterial.docx-25-Predicted_target_gene1
Caption: Supplemental Material
Genes (18): ACTR5 DSC3 HSPA5 NFRKB PKP1 PSMA1 PSMA4 PSMA5 PSMA6 PSMB2 PSMC2 PSMC6 PSMD3 PSMD7 SERPINB5 SRXN1 SUMO2 YWHAZ

Column: supp_048132.114_SuppMaterial.docx-26-Predicted_target_gene2
Caption: Supplemental Material
Genes (12): EIF2AK2 H2AX HNRNPC IKBKE ILF3 PCLAF PRKDC SMARCA4 SUMO2 UBE2I YWHAQ YWHAZ

Column: supp_048132.114_SuppMaterial.docx-27-Predicted_target_gene1
Caption: Supplemental Material
Genes (13): CSF1R DOK4 FLT1 FYN GAB3 ITK KDR NCKAP5 NR3C1 PDGFRB PTPRE SKAP2 TRPC6

Column: supp_048132.114_SuppMaterial.docx-27-Predicted_target_gene2
Caption: Supplemental Material
Genes (12): AKAP6 CD55 CD79B CSF2RB DNM3 FLNC FYB1 FYN ITPR1 LTBP2 NEDD9 SCARF2

Column: supp_048132.114_SuppMaterial.docx-28-Predicted_target_gene1
Caption: Supplemental Material
Genes (6): PLCG2 PTPN21 PTPRB PTPRC PTPRG TEC

Column: supp_048132.114_SuppMaterial.docx-28-Predicted_target_gene2
Caption: Supplemental Material
Genes (5): JAK1 JAK2 KIT RHOA TEC

Column: supp_048132.114_SuppMaterial.docx-29-Predicted_target_gene1
Caption: Supplemental Material
Genes (11): CCT3 CSE1L ELAVL1 HSPD1 MAP3K7 MAPK6 MAPKAPK5 MYBL2 PCLAF SMS UBE2L3

Column: supp_048132.114_SuppMaterial.docx-29-Predicted_target_gene2
Caption: Supplemental Material
Genes (5): CYRIB EGLN3 MAPK6 PSAT1 XPO1

Column: supp_048132.114_SuppMaterial.docx-30-Predicted_target_gene1
Caption: Supplemental Material
Genes (63): ATP2A2 BRCC3 CCT5 CSE1L CTCF EIF2S3 EIF3J FEN1 HCFC1 HDGF HK2 HNRNPA3 HNRNPC HNRNPR HSPA5 HSPA9 KDM1A KIF4A KPNA1 LIG1 MCM3 MCM5 MTA2 MYBL2 NCAPD3 NKRF NUP153 P4HB PARP1 PHF14 POLA1 PRPF40A PSMA5 PSMB2 PSMD3 PSMD7 PSMD8 PTBP1 PTMA RAD21 RAD23B RBL1 RPN2 RSL1D1 SFPQ SLC2A1 SMARCA4 SNRNP200 STIP1 SUMO2 SUMO3 SUPT7L SYNCRIP TYMS U2AF2 UBE2I UBTF UBXN7 WDHD1 WIZ YWHAQ ZBTB35 ZC3H11A

Column: supp_048132.114_SuppMaterial.docx-30-Predicted_target_gene2
Caption: Supplemental Material
Genes (134): ABCF1 ANAPC7 ANP32B ANP32E ARHGAP11A ARID3A ARMC6 BEND3 CAND1 CBX3 CCNE2 CDC5L CDC73 CDCA8 CENPU CHAF1A CHAF1B CHRAC1 CLSPN CYCS DAZAP1 DCUN1D5 DDX18 DDX23 DDX47 DDX52 DIAPH3 DIP2B DNAAF5 DSN1 EXO1 FOXM1 GANAB GPATCH4 GTF3C2 GTF3C3 GTF3C4 GTPBP4 GTSE1 H2AZ2 HDAC2 HEATR1 HLTF ILF2 ILF3 KDM5B KIF23 KIF2C KNL1 KNOP1 KRI1 KRR1 LIN54 LRPPRC MCM6 MORF4L2 MTCH2 MYBBP1A NACC1 NAT10 NCBP1 NFE2L1 NHP2 NOLC1 NONO NOP14 NOP58 PABIR2 PCBP1 PHF8 PNN POLD3 POLE3 POP1 PRKDC PUS7 QSER1 RAD18 RAVER1 RBM10 RBM12B RBM14 RBM8A RCC2 RIF1 RNF168 RPAP3 RPRD1A RPRD2 RRP1B SAE1 SAP130 SART3 SBNO1 SCML2 SENP1 SENP5 SIN3A SIX4 SLC25A13 SMARCC1 SMC4 SNRPD1 SPINDOC SRPK1 SUDS3 SUMO2 SUPT16H SUZ12 TARDBP TCF20 TDP1 THOC2 TIMELESS TIMM13 TOPBP1 TPX2 TSNAX TSR1 TTLL12 UBA2 UBA5 UCHL5 UTP11 WDR3 WDR43 WRNIP1 YEATS2 YWHAZ ZBTB33 ZBTB9 ZFP91 ZNF280C ZNF687

Column: supp_048132.114_SuppMaterial.docx-31-Predicted_target_gene1
Caption: Supplemental Material
Genes (13): BUB3 EIF2AK2 EIF2S2 EIF2S3 HDGF HMGN1 HSPA9 RFC3 RFC5 RSL1D1 STAU1 TMPO U2AF2

Column: supp_048132.114_SuppMaterial.docx-31-Predicted_target_gene2
Caption: Supplemental Material
Genes (21): C8orf33 CBX3 CDC5L CKAP4 DDX47 EXOSC2 FARSB HDAC2 HDGF HNRNPA3 MYBBP1A PHF6 PRKDC RRP1B SNRPD1 SRP68 SRPK1 SUMO1 SUMO2 SUPT16H TSR1

Column: supp_048132.114_SuppMaterial.docx-32-Predicted_target_gene1
Caption: Supplemental Material
Genes (6): ARRDC3 F2R GABARAPL2 PDCD6IP PDGFRB PLXNA2

Column: supp_048132.114_SuppMaterial.docx-33-Predicted_target_gene1
Caption: Supplemental Material
Genes (33): BRD4 CBX4 CCT3 CCT4 CSE1L DNMT1 EIF4A3 H1-0 HAT1 HNRNPC HNRNPK HNRNPL HSPA5 HSPA9 HSPD1 LMNB1 LRPPRC MARK4 PARP1 PGAM1 PGK1 PRIM2 PSME3 PTBP1 SFPQ SHC1 SUMO2 TFRC TPI1 TSFM XPO1 YWHAQ YWHAZ

Column: supp_048132.114_SuppMaterial.docx-33-Predicted_target_gene2
Caption: Supplemental Material
Genes (38): ARL6IP1 CAND1 CCT2 CDC25A CDC25B COP1 DHX9 EDC3 EXO1 FKBP4 FSCN1 G3BP1 HSPA1A HSPA1B KIF23 KLC2 KPNB1 LRRC59 MARK1 MPHOSPH9 NDE1 NOLC1 NONO PCBP1 PCLAF PFKP RNPS1 SAMD4B SERBP1 SF3B3 SSX2IP SUPT16H TIMM50 TRA2B TSR1 UCHL5 WNK2 YWHAZ

Column: supp_048132.114_SuppMaterial.docx-34-Predicted_target_gene1
Caption: Supplemental Material
Genes (5): CDC25B EIF4A3 SF3B3 SRPK1 YWHAG

Column: supp_048132.114_SuppMaterial.docx-34-Predicted_target_gene2
Caption: Supplemental Material
Genes (22): CHEK1 CSE1L EXO1 FRMD6 GTPBP4 HSPA1A KIF23 KLC2 MAGOHB MARK2 MCM5 NDE1 P4HB PCLAF PKP2 PNN PRKDC RACGAP1 SHCBP1 SRSF3 TAF15 YWHAG

Column: supp_048132.114_SuppMaterial.docx-35-Predicted_target_gene1
Caption: Supplemental Material
Genes (5): CCR5 LPXN PDCD6IP PTK2B SORBS2

Column: supp_048132.114_SuppMaterial.docx-35-Predicted_target_gene2
Caption: Supplemental Material
Genes (6): FLT1 JAK1 JAK2 MCAM PTK2B RHOU

Column: supp_048132.114_SuppMaterial.docx-36-Predicted_target_gene2
Caption: Supplemental Material
Genes (10): CAND1 DCUN1D1 H2AX HSPA5 PSMA2 PSME3 SUMO2 UBQLN4 UCHL5 YWHAZ

Column: supp_048132.114_SuppMaterial.docx-38-Gene_symbol
Caption: Supplemental Material
Genes (7): BIRC5 CCNA2 CCNB1 CCNE2 CKS1B FOXM1 NEK2

Column: supp_048132.114_SuppMaterial.docx-40-Exp_val_target_gene1
Caption: Supplemental Material
Genes (48): AKAP11 APLP2 ARHGAP1 ARRDC3 ATXN1 CPOX CPPED1 CRY2 DUSP8 EGR2 ELMO2 F3 FBXL5 FYCO1 HABP4 HOXA5 IKZF4 JUP KATNAL1 KCTD10 KLF11 KLF9 LCLAT1 MAN1C1 MTDH NDEL1 NR3C1 OTUD4 PBXIP1 PKD2 PRKACB PRUNE2 PSAP PTPRD PTPRG RASSF1 RASSF2 RNF145 RRM2 SECISBP2L SERINC3 SESTD1 SGMS1 SGTB TCF4 TGFBR2 TMEM9B TOM1L2

Column: supp_048132.114_SuppMaterial.docx-40-Exp_val_target_gene2
Caption: Supplemental Material
Genes (43): CPOX CRY2 DHX8 EGR2 ERLIN1 F3 FBXL5 FYCO1 HABP4 HOXA5 IKZF4 JUP KATNAL1 KCTD10 KLF9 MAN1C1 MTDH NDEL1 NR3C1 OTUD4 PBXIP1 PKM PRRG1 PRUNE2 PSAP PTPRG RAB5B RASSF1 RASSF2 RNF145 SECISBP2L SERINC3 SESTD1 SGMS1 SGTB SLC7A11 TGFBR2 TMEM9B TOM1L2 UTP15 WDR37 ZBTB4 ZEB1

Column: supp_048132.114_SuppMaterial.docx-41-Validated_non-target_gene
Caption: Supplemental Material
Genes (7): BACE1 KLF5 MMP2 RGS3 SLC45A3 STK3 TMOD3

Column: supp_048132.114_SuppMaterial.docx-42-gene2
Caption: Supplemental Material
Genes (27): A2M ACAN BACE1 COL18A1 COL1A1 COL6A3 CXCL12 DCN EPHB2 FGFR1 ITGAV ITGB1 LAMC2 LRP1 MMP14 MMP17 MMP2 MMP25 OSBPL10 PSEN1 SPOCK1 TGFB1 THBS1 THBS2 TIMP1 TIMP2 TIMP3
